Gene lists read by software from the paper's tables and supplementary files (Rummagene). Names were converted to human gene symbols, whatever the organism studied; row order is not kept.

Genes (419): A1BG, ABCA8, ABCC2, ABCC4, ABCF3, ABI3BP, ABITRAM, ACRBP, ADAM19, ADAMTS7, ADAMTSL1, ADCK2, ADGRA2, ADO, ADRB3, AGAP2, AGTPBP1, AKNAD1, ALAS2, ALDH1B1, ALDH5A1, ALOX15B, ALPK3, AMOTL2, ANAPC1, ANK3, ANKRD60, ANKRD9, AP1B1, AP2B1, AP5S1, ARHGAP31, ARHGAP5, ARHGEF1, ARHGEF19, ARHGEF40, ARSB, ARSK, ARSL, ASIC1, ATF7IP, ATP5F1A, ATP6V0B, ATP6V1B1, B3GNT6, B4GALNT1, BAIAP3, BAZ2A, BID, BRI3BP, BTBD19, C11orf68, C19orf44, C6orf132, C9orf57, CACNA1I, CACNA2D4, CADM3, CADPS, CAPN10, CCDC12, CCDC74B, CD93, CDCA4, CDK5RAP2, CENPN, CEP164, CEP192, CHADL, CHID1, CHRD, CHTF18, CHUK, CILP2, CIMIP2C, CIT, CLIC2, CLIC4, CLIC5, CLIC6, CNOT1, COASY, COBLL1, COL18A1, COL7A1, COLGALT1, COMMD2, COX15, CPED1, CSDC2, CTC1, CTU1, DAXX, DCAF4, DDX31, DDX60, DENND6B, DGKI, DGKZ, DHRS7B, DHX35, DIO1, DLG4, DLK1, DNAH14, DOP1B, DPEP1, DPH2, DQX1, DRC7, DSG3, DSG4, DTX2, DYSF, EBF4, ECE1, ECE2, EFS, EMC1, ENAH, EPAS1, EPHA2, ERBB3, ERO1B, ESAM, F2, FAAP100, FAM149A, FAM193B, FAT2, FCRL5, FGD1, FGD3, FGD4, FGF4, FMNL3, FNDC9, FOXO6, FRMPD1, FSCN3, FUT1, GABBR1, GABBR2, GAS2L1, GBA1, GBX1, GNAS, GNS, GON4L, GP1BB, GPBAR1, GPR146, GTPBP8, HELZ, HEXB, HIF1A, HIF3A, HINT3, HIVEP3, HNRNPDL, HS2ST1, HSF2, HTT, HUNK, ICAM5, IGFLR1, IKBKB, IL17RA, INPP5J, INTS3, INTS5, INTS9, IQGAP3, ISLR2, ISX, ITIH2, JMJD7-PLA2G4B, KARS1, KAT6A, KCNH1, KCNJ11, KIAA1671, KISS1, KLF11, KLHL35, KLHL5, KMT5C, KSR1, KSR2, L3MBTL2, LAMB4, LAMC3, LOC124900286, LONRF3, LRBA, LRCH3, LRCH4, LRFN3, LRFN4, LRP1B, LRRC26, LRRC38, LRRC63, LRRTM1, LRTM1, LTBP3, LTN1, MAD2L1BP, MAN2B2, MAP3K7, MAPKBP1, MAST2, MAST4, MBD3L3, MBD3L4, MBD6, MBOAT4, MCM3AP, MEGF6, MINAR1, MMP25, MOV10L1, MROH2B, MROH6, MRTFB, MTCL2, MUC12, MUC2, MVP, NAA50, NACA, NACAD, NARS1, NAV1, NCDN, NEURL4, NFE2L1, NIBAN2, NID1, NINL, NIP7, NKD1, NOS1, NOTCH3, NOXA1, NPW, NR1I3, NT5C2, NTRK1, NUAK2, NUDT8, NUP62, NUP98, NUTM1, NXPH3, OAF, OCEL1, OGFOD1, OPA1, OR2T3, OTOGL, PABPC4, PAM, PAOX, PAPPA, PARVG, PCDH1, PDCD11, PER1, PEX6, PGAP6, PIAS3, PIGQ, PKDCC, PKM, PLD3, PLEKHG5, PLTP, PLXNA2, PLXND1, PNLDC1, PNPLA1, POGZ, POLR2A, POLR3A, POP1, POU2AF1, PRCP, PROM2, PRR23E, PRR36, PRTG, PTGDR, PTGER2, PTPN6, PTPRR, PUSL1, PWWP2B, RARRES1, RASAL3, RASSF1, RAX, RBM10, RCE1, RCL1, REXO1, RHOQ, RIN3, RIPK3, RNF169, RP1L1, RPL14, RTN4RL1, SAR1A, SCRIB, SDF4, SELE, SEMA6B, SEPTIN4, SERTAD2, SETD1B, SETX, SHH, SIK1, SIX4, SLC10A3, SLC15A5, SLC16A1, SLC16A7, SLC1A4, SLC26A1, SLC2A1, SLC2A5, SLC2A7, SLC5A5, SLC67A2, SLPI, SMG6, SMPDL3B, SMUG1, SNAPC4, SOBP, SOX18, SPAG1, SPEF1, SPEG, SPEN, SPRED2, SRCAP, SREBF2, SREK1, SRSF11, STING1, STOX2, STYK1, SVOP, SWI5, SYNE1, SYT15, TACC2, TBC1D1, TBX10, TBX18, TDRD9, TEX10, TFPI, TGFBI, THAP8, THBS3, TIMM29, TLCD1, TM9SF2, TMCO2, TMED3, TMEM132E, TMEM198, TMEM244, TMEM54, TMEM65, TMEM86B, TNC, TNIP1, TNKS, TNS4, TOR1A, TPRX1, TRIOBP, TROAP, TRPM1, TSHZ1, TSKU, TTLL8, TYK2, ULK4, UNC79, UNC80, URB2, USP16, VARS2, VEGFB, VPS37B, VRTN, VSX2, VWA1, VWA5B2, VWF, WDFY3, WDR90, ZBTB47, ZC3H7B, ZFHX2, ZMYM3, ZNF175, ZNF449, ZNF579, ZNF628, ZNF704, ZNF775, ZSCAN18
Column: pone.0083021.s009.xlsx-Sheet1-Human_genes_containing_an_LXXLAP_motif_using_scansite3_mit_edu
Caption: **Table S2**  List of human genes encoding for proteins that contain an LXXLAP motif. Scansite3.mit.edu was used to search for proteins in the Human Ensemble database containing the sequence pattern L-X-X-L-A-P.[41] Protein IDs were converted to Gene IDs, which were uploaded as a gene list into DAVID (http://david.abcc.ncifcrf.gov/) [42], [43]. The complete output list from DAVID is shown in this table.(XLSX)  Click here for additional data file

Genes (55): ANK3, ARHGAP31, CADM3, CD93, CDK5RAP2, CEP164, CEP192, CLIC5, COL18A1, COL7A1, DNAH14, DPEP1, DSG3, DSG4, EFS, ENAH, ESAM, FAT2, FGD1, FGD3, FGD4, GAS2L1, GNAS, GP1BB, ICAM5, KLHL5, LAMB4, LAMC3, LRFN3, LRRC26, MAD2L1BP, MAST2, NAV1, NCDN, NID1, NINL, NOS1, NUP62, PARVG, PCDH1, PGAP6, PROM2, RASSF1, SELE, SEPTIN4, SPEF1, SYNE1, TACC2, TGFBI, THBS3, TNC, TNS4, TRIOBP, TROAP, VWF
Column: pone.0083021.s010.xlsx-Sheet1-LXXLAP-containing_genes_broken_down_by_DAVID_functional_category
Caption: **Table S3**  List of LXXLAP-containing genes that are functionally related to “Cytoskeleton”, “Cell Projection” and “Cell Adhesion”. The DAVID functional annotation tool (http://david.abcc.ncifcrf.gov/) was used to determine which LXXLAP-containing proteins might be related processes involving cell adhesion or migration[42], [43]. Genes with DAVID annotations in the functional categories of “Cytoskeleton”, “Cell Projection” and “Cell Adhesion” are shown in this table.(XLSX)  Click here for additional data file

Paper: PMC3867438
